Gene lists read by software from the paper's tables and supplementary files (Rummagene). Names were converted to human gene symbols, whatever the organism studied; row order is not kept.

Genes (6): ERBB2 FBXW7 MLH1 MSH6 PTEN SMAD3
Column: oncotarget-07-14499.nxml--Other

Genes (25): ABL1 ALK APC ATM BRAF CTNNB1 EGFR ERBB2 ERBB4 FBXW7 GNAS IDH2 JAK2 JAK3 KDR KIT KRAS MLH1 NRAS PDGFRA PIK3CA PTEN RET SMAD4 TP53
Column: oncotarget-07-14499-s007.xls-Sheet1-Supplementary_table_4_Cancer_hotspot_panel_v2_targets
Caption: panel, along with mutation frequencies in CRC reported by the TCGA, is included in **Supplementary Table S4**

Genes (25): AKT1 CDH1 CDKN2A CSF1R EZH2 FGFR1 FGFR2 FGFR3 FLT3 GNA11 GNAQ HNF1A HRAS IDH1 MET MPL NOTCH1 NPM1 PTPN11 RB1 SMARCB1 SMO SRC STK11 VHL
Column: oncotarget-07-14499-s007.xls-Sheet1-Unnamed_3
Caption: panel, along with mutation frequencies in CRC reported by the TCGA, is included in **Supplementary Table S4**

Paper: PMC4924731
